Paper: PMC11521014
Source: Rummagene, which extracts columns of genes from supplementary tables. Genes are given as human symbols even where the study used another organism, and not in the table's order.

Column: medi-103-e40166-s001.xlsx-SDC_Table_1-Genesymbol
Genes (164): ABAT ACACA ACHE ACP3 ADH1A ADH1C ADRA1A ADRA1B ADRA1D ADRA2A ADRA2C ADRB1 ADRB2 AHR AHSA1 AKR1C3 AKT1 AR BAX BCL2 BCL2L1 BIRC5 CASP3 CASP8 CASP9 CAT CAV1 CCL2 CCNA2 CCNB1 CCND1 CD40LG CDKN1A CHEK2 CHRM1 CHRM2 CHRM3 CHRM4 CHRM5 CHRNA2 CHUK CLDN4 CRP CTRB1 CTSD CXCL10 CXCL11 CXCL2 CXCL8 CYP1A1 CYP1A2 CYP1B1 CYP3A4 DCAF5 DIO1 DUOX2 E2F1 E2F2 EGF EGFR EIF6 ELK1 ERBB2 ERBB3 ESR1 ESR2 F3 F7 FASN GABRA1 GJA1 GRIA2 GSK3B GSTM1 GSTM2 GSTP1 HAS2 HIF1A HK2 HMOX1 HSF1 HSPB1 ICAM1 IFNG IGF2 IGFBP3 IKBKB IL10 IL1A IL1B IL2 IL6 INSR IRF1 KCNH2 LTA4H MAP2 MAPK1 MAPK8 MMP1 MMP2 MMP3 MMP9 MPO MTOR MYC NCF1 NCOA1 NCOA2 NFE2L2 NFKBIA NKX3-1 NOS2 NOS3 NPEPPS NR1I2 NR1I3 NR3C1 NR3C2 ODC1 OPRD1 OPRM1 PCOLCE PGR PLA2G4A PLAT PLAU PON1 POR PPARA PPARD PPARG PRKCA PRKCB PSMD3 PTGER3 PTGS1 PTGS2 RAF1 RASA1 RASSF1 RB1 RELA RUNX1T1 RUNX2 RXRA SCN5A SELE SERPINE1 SLC2A4 SLC6A2 SLC6A3 SLC6A4 SLPI SPP1 STAT1 THBD TNF TOP1 TOP2A TP53 VCAM1 VEGFA XDH

Column: medi-103-e40166-s001.xlsx-SDC_Table_2-Tag_1
Genes (1092): A1CF A2ML1 AADACL3 ABCC3 ABCC6 ABCG5 ABCG8 ABHD2 ABHD5 ABRACL ACADL ACAT1 ACER1 ACOX1 ACP3 ACP5 ACTN1 ACTN3 ACTR6 ADAT2 ADCK1 ADGRE3 ADGRF4 ADGRG3 ADH1A ADIPOQ ADRA1B AFAP1L1 AGO2 AGPAT5 AK1 ALDH8A1 ALG10B ALOX12 ALPL AMELY AMN AMPD2 AMPH AMTN ANK1 ANKDD1B ANKLE1 ANKRD33 ANKRD34A ANKRD9 ANPEP ANTXRL AOC2 AP2A1 APLN APOBEC2 APOBEC3H APOL3 AQP10 AR ARAP3 ARHGAP33 ARHGAP44 ARHGDIG ARHGEF12 ARHGEF37 ARHGEF40 ARMC3 ARNT2 ASAP2 ASCC2 ASPH ASTE1 ATOSB ATP6V1G2 ATXN7 AVIL B3GLCT B4GALT5 BAG1 BASP1 BATF BCL2A1 BCL2L1 BCL6 BCL6B BDP1 BEGAIN BEND2 BEND7 BEST1 BHLHA15 BICDL2 BIRC3 BLOC1S2 BMAL2 BMP8A BOLA2 BPIFB2 BSG BSPH1 BSX BTBD16 BTG2 BTG3 BTLA BTN1A1 C10orf62 C10orf88 C11orf21 C16orf82 C16orf96 C19orf33 C19orf44 C1QB C1QTNF1 C1orf210 C1orf226 C1orf87 C21orf58 C4B C5AR1 C5orf63 CA4 CABP5 CACNA1A CACNA1S CALCR CAMKK1 CAPN9 CARM1 CASS4 CAVIN2 CBR1 CBX3 CBY2 CCDC144A CCDC146 CCDC18 CCDC187 CCDC51 CCDC54 CCDC71L CCDC78 CCNJL CCR8 CCT2 CD207 CD2AP CD3D CDA CDC34 CDC7 CDH12 CDH26 CDHR4 CDX4 CEACAM4 CEBPB CEBPD CENPI CENPQ CEP290 CES5A CFAP157 CFAP61 CFAP69 CFAP91 CFAP92 CGREF1 CHI3L1 CHML CHN1 CHST11 CIART CIROZ CIT CLDN19 CLDN22 CLDN6 CLDND1 CLEC18B CLEC18C CLEC2L CLEC4C CLMN CLPS CLPSL1 CLTRN CLU CMTM5 CMTR2 CNGA4 CNKSR1 CNP CNTNAP3 CNTNAP3B COA6 COL19A1 COL7A1 COL9A1 COX17 COX6C CPD CR1 CR2 CREB5 CRIP1 CRIPTO CRLF1 CRYBA4 CRYBG2 CRYGN CSF2RB CSN1S1 CSN2 CSRNP1 CST9 CTDSPL CTRB2 CTXN1 CUL5 CXCL1 CXCL12 CXCL17 CXCL5 CXCL6 CXCL8 CYP19A1 CYP26C1 CYP2B6 CYP2C9 CYP4F12 CYP4F2 CYP51A1 DAGLA DBI DCAF12 DCAF12L2 DCAF13 DCAF4L2 DDX60 DEFB1 DEFB103B DEFB107A DEFB123 DERL3 DES DGAT2 DHRS1 DHRS13 DHX9 DIP2C DLGAP1 DLL4 DMRTA1 DMTN DNAJB2 DNAJC10 DNTT DOCK5 DOK4 DOK5 DOK6 DPCD DPM2 DPRX DRD5 DSEL DTX1 DUSP1 DUSP15 DUSP4 DUX4 DYNLT2 DYRK3 E2F2 ECM1 EFNA1 EGF EGLN1 EGR1 EGR3 ELF3 ELOVL7 EMP2 EN1 ENGASE ENKUR EPB41 EPB42 EPHB1 EREG ERF ERN1 ERP29 ERVFRD-1 ESF1 ESPN ESR2 ETAA1 EVPLL F5 FAH FAM151A FAM168A FAM181A FAM184A FAM186A FAM221B FAM24B FAM53C FAM90A7 FANCL FASTKD3 FAXDC2 FBXL13 FBXL19 FBXL7 FBXO7 FBXO9 FCGR2A FCHO2 FCRL1 FDX1 FERD3L FFAR1 FGF21 FGF23 FGFBP3 FKBP11 FKBP1B FKBP2 FKBP7 FKBP8 FLCN FNDC9 FOS FOSL2 FOXB2 FOXD4L5 FOXN1 FOXO3 FOXO4 FRAT1 FRMPD4 FUBP1 FURIN FXYD1 G0S2 GAB2 GABARAPL1 GABRP GABRQ GALM GALNT14 GALNT5 GATA1 GBP1 GCH1 GCNT1 GGACT GGT5 GIMAP7 GK3 GLDN GLOD5 GLRX5 GLT1D1 GLUL GLYATL1 GLYATL2 GM2A GMNN GMPR GNA11 GNA12 GNAQ GNAT2 GNL3 GNRHR GOLT1B GORAB GP1BB GPHRB GPM6B GPR137C GPR158 GPR171 GPR179 GPR27 GRAMD1C GREM2 GRHL1 GRID2 GRIN2A GRINA GRK1 GRM3 GRXCR1 GSPT1 GTPBP8 GUCD1 GUCY1A1 GUK1 H4C7 HAL HBQ1 HBS1L HDAC5 HEY1 HEY2 HGD HHIP HID1 HIP1 HIPK3 HLA-DOB HLA-DRA HLTF HLX HMBOX1 HMX2 HNRNPA0 HNRNPH1 HOXC6 HOXD1 HPX HRH1 HSD17B6 HSF5 HSFX1 HSPD1 HSPE1 HYAL3 IDO2 IFNA4 IFT25 IFT80 IGF2BP2 IGF2R IGFBP1 IGFBP2 IGHMBP2 IGLL5 IGSF21 IGSF3 IHH IKBIP IL17A IL17C IL1R1 IL1R2 IL23A IMPA2 INAVA INKA2 IP6K3 IQCB1 IQCF6 IQSEC3 IRAG1 IRAK1 IRF2BPL IRS2 ISL2 ISLR2 ITGA2B ITGB1BP1 ITGB3 ITSN1 JCHAIN JUNB JUND KANK2 KATNAL1 KATNBL1 KAZN KCNA2 KCNE2 KCNH6 KCNIP1 KCNJ13 KCNK7 KCNK9 KCNQ4 KERA KHDRBS2 KIAA0319 KIF19 KIF3C KLC3 KLF1 KLF7 KLF8 KLHDC7A KLHDC7B KLHL13 KLHL14 KLHL31 KLHL35 KLK5 KLK6 KNG1 KRR1 KRT1 KRT23 KRT36 KRT7 KRT76 KRTAP10-12 KRTAP23-1 KRTAP3-2 KRTAP5-5 KRTDAP LAP3 LARP1B LCN1 LDB3 LDLR LDOC1 LEO1 LFNG LHB LHFPL7 LIG1 LIN7A LIN9 LINC02210-CRHR1 LIPH LITAF LMTK1 LOC107984890 LONRF3 LRFN2 LRG1 LRP3 LRRC19 LRRC31 LRRC75A LRRC8B LRRC8C LRRCC1 LRRIQ3 LRRN4CL LSP1 LUC7L3 LY6E LY6G6F LYNX1 LYVE1 M1AP MAF1 MAFF MAGEA9 MAGEH1 MAGEL2 MAJIN MALRD1 MAML3 MANEA MANF MAP1A MAP2K3 MAP7 MAPRE3 MATCAP1 MATN1 MBL2 MBNL2 MBNL3 MBOAT2 MBP MC2R MCEE MCOLN1 MDH1 MED24 MEIS3 MELTF MEX3D MFAP2 MFAP3L MGAM MIGA1 MKRN1 MKRN2OS MMD2 MME MMP1 MMP24 MMP25 MMP9 MOV10 MOXD1 MPIG6B MPL MPP1 MPV17L MRC2 MRGPRX1 MRPL19 MRPL32 MRPL39 MRPL42 MRPL50 MS4A12 MSH2 MSRB3 MT1E MUC1 MUC19 MXI1 MYL11 MYL2 MYL9 MYO7B MZB1 NACAD NAPEPLD NAT10 NAT8 NATD1 NAXE NBEAL2 NCAPG NCOA7 NDNF NEB NECAB2 NECAB3 NEIL3 NEO1 NEURL3 NEUROG3 NFE2 NFIC NHERF4 NHLH2 NHS NHSL2 NIBAN1 NICN1 NIFK NKX1-2 NKX2-3 NLGN4X NLRP5 NLRP6 NLRP9 NOP16 NOP58 NOTCH1 NOX1 NPBWR1 NPC1L1 NPFFR2 NPL NR0B2 NR1I3 NR2F6 NRGN NT5C3B NT5DC4 NTMT2 NUDT16 NYX OAZ2 ODAD4 OLFM1 OR10A2 OR10C1 OR10J5 OR12D3 OR13H1 OR1A1 OR1D5 OR2AP1 OR2L3 OR2M2 OR2M7 OR2W1 OR2W3 OR2Y1 OR3A3 OR4A15 OR4C15 OR4C46 OR4X2 OR51D1 OR52I2 OR56A1 OR56A4 OR5P2 OR7A17 OR7C2 OR7D4 OR8H3 ORM1 ORM2 ORMDL3 OSBP2 OSM OTX1 P2RX3 PADI4 PAFAH1B2 PAGE2 PAGE2B PAPLN PARD3 PCDH12 PCDH18 PCDHB4 PCDHGB1 PCDHGB2 PCDHGB4 PCDHGC4 PCNX2 PCP4 PCSK6 PCYT1B PDC PDCD5 PDIA4 PDK2 PDLIM7 PECAM1 PERM1 PFKFB3 PGLYRP3 PHC2 PHC3 PHETA1 PHF7 PHKA1 PHOSPHO1 PHOSPHO2 PI4K2B PIANP PICALM PIGN PINK1 PIRT PITHD1 PITPNC1 PLA2G2A PLAC8 PLCH1 PLD1 PLET1 PLK3 PLPPR2 PLXNC1 PNPT1 POLL POLR1F POPDC1 POR POT1 POTEG POU2F3 PPA1 PPL PPM1F PPP1R15A PPP1R3F PPP4R1 PRC1 PRDM11 PRDX4 PRDX5 PREX2 PRG3 PRICKLE1 PROK2 PRR19 PRR5 PRSS27 PRSS3 PSG5 PSMA3 PSME2 PTAFR PTBP2 PTGES2 PTGS2 PTN PTPN14 PTPN20 PUM3 QRFP QTGAL R3HDM4 RAB3D RAB3IL1 RAB42 RAB7B RAD50 RALGAPA2 RANBP1 RARA RASA4 RBBP8 RBM11 RBM38 RBM47 RBMS3 RBP4 RBPMS2 RCBTB1 RCCD1 RCN3 RCVRN RDM1 REC8 REG3A REPS2 RGMB RGS20 RHBDL1 RHD RHOV RIBC2 RILP RIMKLA RIPOR1 RLIG1 RNF10 RNF121 ROPN1L RP1L1 RPF2 RPGRIP1 RPRM RPS27L RPS6KL1 RRP15 RSPH14 RTKN2 RTL5 RTL8B RTN2 RTN3 RTP1 RTP2 RTP4 RTRAF RYR2 S100A16 S100A5 SAMD13 SAMD14 SAMD5 SAYSD1 SBDS SCFD1 SCG5 SCGB1C1 SCGB3A1 SCGB3A2 SCN3A SCN4A SCUBE2 SCUBE3 SDC3 SDS SEC11C SEC14L5 SEC61G SELENBP1 SELP SEMA3G SERPINA9 SERPINB2 SESN3 SESTD1 SFN SFRP2 SFTPC SFTPD SH2D1A SHCBP1L SHISA2 SIM1 SIRPA SIRPB1 SLC11A1 SLC12A3 SLC13A5 SLC14A1 SLC15A4 SLC19A1 SLC1A5 SLC22A10 SLC22A16 SLC22A24 SLC25A25 SLC25A30 SLC25A37 SLC25A39 SLC25A4 SLC2A12 SLC2A3 SLC30A8 SLC38A1 SLC38A3 SLC43A2 SLC45A2 SLC45A4 SLC4A1 SLC4A3 SLC4A8 SLC5A1 SLC5A11 SLC5A7 SLC6A13 SLC6A8 SLC7A5 SLC8A1 SLCO5A1 SLFN14 SLITRK1 SMC6 SMCO3 SMYD4 SNCA SNRPA1 SNX2 SOCS3 SORBS3 SORL1 SOST SOX6 SP140L SPAG8 SPARC SPMAP2 SPP1 SPRR2G SPRY4 SPSB2 SPTA1 SPTB SQLE SRBD1 SRSF10 SRSF2 SRXN1 SSB SSTR2 SSTR4 SSX3 ST3GAL4 STAG3 STAP1 STON2 STUM SUCLA2 SULT2A1 SWAP70 SYCN SYN1 SYNDIG1 SYNGR4 TAAR2 TAF1A TAL1 TBL1Y TBX6 TCF7L2 TCL1A TCP11L2 TEAD2 TENM2 TESPA1 TEX44 TFDP3 TGFA TGM2 TGS1 THBD THEM5 THOC3 TIGD5 TIMM10 TLE3 TLE6 TLR1 TLR6 TLR7 TM4SF1 TMC1 TMC3 TMCC2 TMCC3 TMEM100 TMEM121B TMEM123 TMEM184B TMEM198 TMEM238 TMEM35A TMEM63B TMEM88 TMPRSS12 TMX1 TNFRSF10C TNNT2 TNR TNS1 TNXB TP53INP2 TPM1 TPP2 TRAF3IP3 TRAF5 TRAPPC13 TREM1 TREML1 TRIB1 TRIM58 TRPM8 TSHZ3 TSKU TSLIG3A TSNAXIP1 TSPAN15 TSPAN5 TSPEAR TSSK6 TTC21A TTC39A TTC7B TTLL12 TUBA3C TUBA3D TUBA8 TUBG1 TVP23A TXNDC5 UBA7 UBE2T UBTD1 UFL1 UGT1A6 UPP2 UQCC6 USP18 USP6NL VIL1 VMO1 VPREB3 VSTM4 VWCE WARS1 WASF3 WDFY3 WDHD1 WDR45 WNT5B WNT7B WNT9B WRAP53 WWC1 XBP1 XIRP1 XK XKR3 XPNPEP3 XPO6 YBX2 YEATS4 YJEFN3 ZC2HC1B ZC3H12D ZDBF2 ZDHHC23 ZER1 ZFP2 ZNF112 ZNF175 ZNF185 ZNF280A ZNF385D ZNF567 ZNF695 ZNF704 ZNF705B ZNF711 ZNF750 ZNF843 ZNF90 ZNF92 ZRANB2 ZUP1

Column: medi-103-e40166-s001.xlsx-SDC_Table_5-157_common_elements_in_DEGs_GeneCard_and_CTD
Genes (156): ABCC3 ABCC6 ABCG5 ABCG8 ABHD5 ACOX1 ACP5 ADIPOQ ALPL AMPD2 AMPH ANK1 AOC2 APLN AR ATP6V1G2 ATXN7 BASP1 BCL2L1 BCL6 BEST1 CA4 CACNA1A CBR1 CBX3 CEP290 CHI3L1 CLU CNP COL9A1 CRLF1 CXCL5 CXCL8 DES DLL4 DRD5 DUX4 EGF ELOVL7 EN1 ERF ERN1 ERVFRD-1 ESR2 F5 FAH FANCL FCGR2A FGF23 FOS FOXN1 FOXO3 FRMPD4 FURIN GABARAPL1 GCH1 GLOD5 GLUL GM2A GP1BB GRIN2A HEY1 HNRNPH1 HSD17B6 HSPD1 IGF2R IGFBP1 IGFBP2 IGHMBP2 IHH IL17A IL1R1 ITSN1 KANK2 KCNA2 KCNJ13 KRT7 LDB3 LITAF LRG1 LYVE1 MAP1A MBL2 MBNL2 MBP MCEE MCOLN1 MGAM MME MMP1 MMP9 MSH2 MUC1 MYL2 NBEAL2 NICN1 NLGN4X NOTCH1 NPC1L1 NR1I3 NRGN OSM PCDH12 PCNX2 PCP4 PECAM1 PICALM PINK1 PPP1R3F PRICKLE1 PROK2 PTGS2 PTN RNF10 RPGRIP1 RTN2 S100A5 SCFD1 SCN3A SERPINB2 SFTPD SHISA2 SLC12A3 SLC25A4 SLC2A3 SLC45A2 SLC6A13 SLC6A8 SNCA SOCS3 SORL1 SOST SPARC SPP1 SSTR2 SSTR4 SYN1 TBX6 TGFA TGM2 THBD TLR1 TLR6 TLR7 TNNT2 TNR TNXB TPM1 TREM1 TSHZ3 TUBA8 TUBG1 UBE2T UGT1A6 WDFY3 XBP1

Column: medi-103-e40166-s001.xlsx-SDC_Table_5-11_common_elements_in_DEGs_GeneCard_CTD_and_LWDHP
Genes (11): AR BCL2L1 CXCL8 EGF ESR2 MMP1 MMP9 NR1I3 PTGS2 SPP1 THBD

Column: medi-103-e40166-s001.xlsx-SDC_Table_5-8_common_elements_in_CP_Top_20_and_LWDHW-CP
Genes (8): AR BCL2L1 CXCL8 EGF MMP1 MMP9 PTGS2 SPP1

Column: medi-103-e40166-s001.xlsx-SDC_Table_6-name
Genes (139): ABCC3 ABCC6 ABCG5 ABCG8 ABHD5 ACOX1 ACP5 ADIPOQ ALPL AMPD2 AMPH ANK1 APLN AR ATXN7 BASP1 BCL2L1 BCL6 BEST1 CA4 CACNA1A CBR1 CBX3 CEP290 CHI3L1 CLU CNP COL9A1 CRLF1 CXCL5 CXCL8 DES DLL4 DRD5 DUX4 EGF ERF ERN1 ERVFRD-1 ESR2 F5 FAH FANCL FCGR2A FGF23 FOS FOXN1 FOXO3 FURIN GABARAPL1 GCH1 GLOD5 GLUL GM2A GP1BB GRIN2A HEY1 HNRNPH1 HSD17B6 HSPD1 IGF2R IGFBP1 IGFBP2 IGHMBP2 IHH IL17A IL1R1 ITSN1 KCNA2 KCNJ13 KRT7 LDB3 LITAF LYVE1 MAP1A MBL2 MBNL2 MBP MCEE MCOLN1 MGAM MME MMP1 MMP9 MSH2 MUC1 MYL2 NBEAL2 NLGN4X NOTCH1 NPC1L1 NR1I3 NRGN OSM PCP4 PECAM1 PICALM PINK1 PROK2 PTGS2 PTN RNF10 RPGRIP1 RTN2 SCFD1 SCN3A SERPINB2 SFTPD SLC12A3 SLC25A4 SLC45A2 SLC6A13 SLC6A8 SNCA SOCS3 SORL1 SOST SPARC SPP1 SSTR2 SSTR4 SYN1 TBX6 TGFA TGM2 THBD TLR1 TLR6 TLR7 TNNT2 TNR TNXB TPM1 TREM1 TUBG1 UBE2T UGT1A6 WDFY3 XBP1
